Source: Rummagene, which extracts columns of genes from supplementary tables. Genes are given as human symbols even where the study used another organism, and not in the table's order.

Genes (18): CDC6, CENPI, CHTF18, CHTF8, DDX11, ESCO1, MAD1L1, MAPRE1, NIPBL, NUP155, POLR2D, SMC1A, SMC3, STAG3, SUPT4H1, TIMELESS, WAPL, WDHD1
Column: 412_2011_Article_356.nxml--Human_ortholog
Caption: This screen was somewhat unique in that the EMS concentration was reduced to permit ~**1**  Cloned Ctf genes from the original screen (Spencer et al. 1990)DDX11TIMELESSCENPIWDHD1–WAPLESCO1CHTF8SMC3CDC6PDS5A/BNIPBLPOLR2DCHTF18MAPRE1SUPT4H1NUP155MAD1L1STAG3SMC1A

Paper: PMC3350768
